Paper: PMC10279740 (part 1 of 2)
Source: Rummagene, which extracts columns of genes from supplementary tables. Genes are given as human symbols even where the study used another organism, and not in the table's order.

Column: 41598_2023_36900_MOESM1_ESM.pdf-44-JAK2
Caption: novo protein interaction network analysis to explore comorbidities and predispositions associated with SARS-CoV-2 (Fig. **1**)  Supplementary Figures
Genes (5): NCOR1 POLR2E NDST1 FCER1G OPTN

Column: 41598_2023_36900_MOESM1_ESM.pdf-44-PAFAH1B2
Caption: novo protein interaction network analysis to explore comorbidities and predispositions associated with SARS-CoV-2 (Fig. **1**)  Supplementary Figures
Genes (8): TIE1 SLC1A7 TYK2 STAT2 IL1R1 EGF IL12RB1 CSK

Column: 41598_2023_36900_MOESM1_ESM.pdf-44-ARFGAP3_GOLGB1
Caption: novo protein interaction network analysis to explore comorbidities and predispositions associated with SARS-CoV-2 (Fig. **1**)  Supplementary Figures
Genes (7): COL9A3 CHMP1A TAS1R3 RAD50 ARHGEF18 SF3A1 C1GALT1

Column: 41598_2023_36900_MOESM1_ESM.pdf-47-XPO1
Caption: novo protein interaction network analysis to explore comorbidities and predispositions associated with SARS-CoV-2 (Fig. **1**)  Supplementary Figures
Genes (13): SEMA3F PLCE1 UBR2 FLNA RAB11FIP5 BRCA1 CANX AANAT GTF2E2 RMC1 CEPT1 BMPR1A MET

Column: 41598_2023_36900_MOESM4_ESM.xlsx-a_severe_lung-gene
Caption: We parsed all known common SNPs (MAF ≥ 0.05; dbSNP154**3**)  Supplementary Table 3
Genes (456): MCM4 LIN37 RAD9A TACC3 POLR2E SELL KLK14 CD226 UBE2I KANSL2 PSMA4 ALOX5 CASP10 SEMA3F PPCDC TICAM1 MUC5B PILRA SHMT1 PAK2 SREBF1 PLXNA1 BANF1 KLC1 NCAPG2 STIM1 GATAD2A PTPN1 IL10RB CLOCK PSMB1 GSK3B UFSP2 PRPF4 ATP7B ATOX1 MYBPH CUL2 RPL13 MSH2 SLC25A17 PRIM1 NID2 NCAPD2 RMI1 CD40 APBB1IP GAK LAMC1 LEPR FIS1 PTK2B RPS26 VPS37B STX4 LPL AGAP2 EPO ARPC2 NCAPD3 GOT2 BRCA1 PLOD1 ST3GAL4 PIGQ APBB1 SIGLEC9 KDM2B HLA-E PSMD13 PAG1 TUBB3 CUL3 F10 NCAM1 B4GALNT1 ITIH4 NDST1 RET ITGAL STAT2 PIK3R2 CAT NCOA1 VPS16 PSMC3 AGRN RHOG KIR2DL4 SP1 SERINC2 USP7 SGTA ARHGEF11 RNF40 MAP3K11 PIAS1 ST3GAL6 MAPT CDC16 NRP2 SGCD JAK1 ASAP1 DDX39B MAPK3 CTSS PLTP ELK4 SIRPA HSPA4 YWHAB CSNK2B GTF2I PAX8 PARVB ITGA4 NLRC4 GET1 PSMB5 MPI ZNF592 CPA5 SIRT3 DOCK8 SMAD5 PPIA RAD52 IGF2R PHC1 HLA-DQB1 KLRC1 CENPO SLC2A1 S100A12 DHX16 NCAPH2 HSD17B12 TFIP11 AS3MT ORC4 BTRC MYBL2 NDUFA2 RAPSN PVR PARD3 SMC2 MECP2 BIN1 GIT2 AGT LIN52 HLA-DRB1 MMP1 PAFAH1B2 GOLGB1 FLT4 NUP133 KIF15 IL17RA PLEKHA1 ACE TRPC6 ABO PLD1 UBE2Z PCCB TGFB1 ITK WNT3 TOMM7 WASL WDR36 DEFB1 SMAD4 TSPO ARHGEF18 WIPF1 ARFGAP3 SLITRK3 TREM1 PRPF8 JAK2 EPB41 BBC3 RBBP5 IGLL1 CCR1 IFNAR2 ATP8B3 DNAJC3 CTLA4 ACOX1 CFL1 CDC7 KANSL1 CD2AP POLE ARSB IRF4 GTF2E2 ZC3H13 KLRC2 EXOC2 RAC1 CKAP5 ERCC1 HLA-DQA1 NDUFA11 TGM2 KLK5 SLC1A7 SENP2 OPTN FCGRT CPXM1 CENPH TRAPPC9 SRSF10 IMMT HLA-DQB2 SLC7A6 FCER1G RPL28 TYK2 IRS1 CCL15 GDI2 HPX IL2RA C1GALT1 CDC25A KLRK1 ACTR10 SF3A1 SYK IFNLR1 IL4R MSL1 PLXNB2 ZYX INPP5B RUVBL2 SIRPB1 PSORS1C1 GALC IL12RB1 DOK7 STX1B YWHAE CBL CASP9 NME1 RAD50 TIMMDC1 STX8 PTPN4 ATG14 HLA-DPA1 DPM2 PLEKHM1 LIN54 SPTBN1 ATR FYCO1 FAT2 CCHCR1 ALDH2 MUS81 NCR3LG1 ETV7 MC1R TOP3A PRKAG2 YIPF1 ZNF365 CHRNA3 MET CXCL2 HIBCH VCP ACO2 XBP1 CHTOP BAK1 MDM4 NOS3 PSMB7 CHMP1A MTMR2 PSEN1 NOTCH4 FUT8 CCR5 MFAP2 POLK CENPP BCKDHA MTAP SND1 BCAR1 MCCC1 CASP8 ATP8B4 IDUA NHEJ1 CBX8 PSAP NCF4 CSK TNPO1 RPA2 SMARCA4 ITGB5 MCM6 SF3A3 F11 RCAN1 RUVBL1 ECI2 GPC5 CRIPTO PLCE1 RPL8 ACTR8 CAST GTF2A1 RABEP1 KCNQ1 MMAB ACACA CNTN2 TRAPPC6B FAR2 MUSK CTSH BMPR1A XPO1 UBE2D3 HSD17B8 POU5F1 IQGAP1 TAS1R3 INSR LTBR NUP85 ADK GPX7 ATG7 CRK COL9A3 ACKR3 DPP7 HLA-C LYNX1 LILRB1 PEX6 SCP2 LRRC4C KIR3DL1 RBM25 CDC5L FZR1 ADAM10 CNTN1 MAP3K5 FANCA RMDN2 CANX KIR3DL2 TFEB EGF SEMA4D SPC25 ADAMTS13 RAB11FIP5 HSCB SMARCE1 ANAPC4 EP300 GGA3 AIM2 PTPRS TSC2 ZMAT2 BAG6 ATP5PD FLNA CHPT1 RMC1 HYAL4 TRAF1 SFTPD MFGE8 HSD17B4 CACNA1G NCOR1 RTN4 UBR2 IFT38 GLDC THOP1 DPP4 CD5 PLEC RPS9 CEPT1 ARNT PSMB9 PI4KA GCNT2 GNA12 NDST2 HLA-DOB CNTNAP1 RAB2A HLA-DPB1 PPP2R2D TNKS2 AANAT DEPTOR LAMC2 CYTH1 SLC7A8 UNC79 HLA-B CCL17 HSPA2 HMGXB4 CBLL1 HLA-A STX7 TIE1 UTRN REEP1 PRKCA CCND3 ACOX3 SLC7A5 MFN2 IL1R1 PTCH1 COCH EYA4 SNAP29 IL15RA BEND7 REST CRAT PRKAB1 MAPRE1 PARP1 NAA25 ARRB2 NAA38

Column: 41598_2023_36900_MOESM4_ESM.xlsx-b_hosp_lung-gene
Caption: We parsed all known common SNPs (MAF ≥ 0.05; dbSNP154**3**)  Supplementary Table 3
Genes (716): PRKAG2 GDI2 CCDC170 ESR2 GPC6 GOLGB1 PIAS1 DOK7 IL17RA WDR41 EXOSC5 TNFRSF10A DPP4 WWOX GNL2 PCGF2 NPHP3 SND1 PTPRS ATP1B3 IL12RB1 LSP1 SFTPA1 PAG1 IGLL1 STX7 STX8 NLRC4 IL12A SLC7A5 EGF FYCO1 IHO1 PPIP5K2 LLGL2 ATP7B TNKS2 STX4 HSCB SATB2 CCR5 GYPC CAMK1D SYK IFNLR1 GAA CEPT1 NME2 SKP2 HLA-E NOTCH4 CCR1 PSMB1 LIMK1 BEND7 MUC5B PSEN2 CHRNB1 SGPL1 GLDN ALOX5 PTPRD REEP1 LRRC4C KLRC2 PIK3R2 TACC3 RPP25 CNTNAP1 GBA2 THOC5 IQGAP1 UNC5C KIR3DL2 RAB11FIP3 KCNQ3 CHP1 SNX5 JAZF1 LRRC4 ATG7 HBS1L RPS9 PLEKHA1 THOP1 YWHAB FZR1 CNTN1 NUP85 RRM2B SETD1A DST ACTR10 A4GALT CANX PDGFC PPP1R3B BRCA1 NDUFA11 STK4 ATG16L2 EIF2AK4 CLOCK SLC45A1 HFE PLXNA1 GTF2E2 SIGLEC9 UTRN ACVRL1 MAP3K11 XPO1 CRAT NID2 ARNT RBBP5 AP2M1 SMCR8 ST3GAL4 ITGA4 HMGXB4 TAS1R3 PLEC ENO3 DARS1 F11 ZC3H13 CKAP5 SMARCD2 SLC7A9 TRAF1 LAMC2 ADCY5 PRKCA RPS6 NAA25 NCAPG2 TEX2 ACOX3 PFAS SIRPA LIMD1 MSL1 SREBF1 AUTS2 SCP2 FANCD2 FCER1G RIC8A BCKDHB PTK2B BAK1 SPTBN4 CEP89 SERINC2 UFSP2 OPTN MTHFR MAP2K5 SMARCE1 TBC1D10A GNPAT AMPD3 HLA-DRB1 MSH2 IPPK DNAJC3 OMD MCM4 IL15RA HPX DRC4 GFRA2 PLTP UVRAG AMT APBB1IP ADD1 CDH23 PSMB7 GCNT2 GPX7 WDR36 ACE PLCD3 IL10RB IL1R1 IVD PMF1 HERC2 XBP1 EZR JAM3 MCCC1 METAP2 DDR1 EPB41 UBE2D3 NDST1 TREM1 NDST2 CRIPTO NAA38 CFL1 RAB34 POU5F1 UNC79 S100A12 SLC7A6 FLNA SGCD WNT7A ARHGEF18 ENTPD5 RPS6KA1 PSMA4 HLTF ITK STXBP6 HLA-DQB2 AP4M1 PES1 CASP10 KLK14 NCOA1 HLA-A BOP1 KLK5 CCL17 KANSL1 TFIP11 GSK3B HLA-DQA1 CD226 HSPA2 MFN2 CD151 AANAT RBM25 ACOX1 EEF1AKMT2 NSF KLRC1 RPS2 KIR3DL1 PAX8 REST TRPC6 MAG ASAP1 AIM2 BCKDHA FUT8 HK1 SYCE2 TSPO ARRB2 ARHGEF11 PTPN13 BTD MMAB SKIC2 SMARCA4 RHOG CXCL2 PINX1 CFAP251 CLCNKB SDCCAG8 ST3GAL6 CHPT1 TRMT61A KMT2B PPP2R2D AGAP2 AGRN POLR2E DPP9 PRKAB1 CTLA4 PRPF4 ACVR2A EXOC6 RAC1 RMI1 GYS1 STIM1 RBP4 DPP7 SLC2A1 EFEMP2 LOXL1 ABO PLEKHM1 HYAL4 LSG1 RPS26 PREPL RAB8A DSP DEPTOR UBA5 SMC2 STX1B STX2 PTCH1 DPM2 GNB3 TBK1 USP7 ITGB5 NDUFC1 ALDH2 PSMC3 WDR18 BIN1 CACNA1G PPARGC1A MAP3K5 HIBCH ERC1 TYK2 GRK1 ATF4 ATP1B2 POLR2B ACTR1A PPCDC IL4R ITIH4 RGS7BP CPXM1 RUVBL2 BYSL HSD17B8 NFIC PTP4A3 NAGLU THBS2 MUSK CSK SIRT3 CTTN NOD1 RABEP1 PAFAH1B2 VPS28 CATSPERB FIS1 PPIA AHNAK IGF2R AGT RPL13 SGIP1 GGA3 SFTPD CASP8 ANAPC4 FAT2 MTMR2 DVL3 HLA-F ADCY9 BMPR2 SIRPB1 RRM1 KLRK1 CD40 GIT2 ITGA2 PTPN1 CYFIP1 MECP2 POLR2L MAPRE1 TADA2A EBNA1BP2 SP1 C1GALT1 VPS16 WIPF1 PPP1R12A AFF1 F10 TICAM1 KDM2B NFE2L1 LURAP1 PILRA KLHDC8B FBF1 PSMB9 RAD50 KANSL2 ENO1 TSC2 B9D2 AIP LTBR DEFB1 ITGA1 IFT38 CDC25A PLAU NRG4 AP4S1 FLT4 SENP2 MTRR MAPT PLOD1 ACTN4 CAPG CKB CCDC40 LSM14A DDX17 GPC5 UBE2I HLA-B GLDC SPC25 WDR46 RHBDF2 BBC3 FTSJ3 ADK PICK1 AHI1 JAK2 CRK ARPC2 FGD6 POLR1A TRAP1 INPP5B NRP2 ARFGAP3 NCOR1 SNAP29 B4GALNT1 UBE2Z ZYX ECI2 GAK CELF1 CBFB CCHCR1 KAT8 ACO2 ELK4 KIF15 PEMT ARL3 SELL CBL EXOC3 NOS3 F2R MUC20 ATP8B4 BBS1 FLOT1 RMI2 TIE1 SPTBN1 PSAP LRPAP1 GIPR CHTOP SUMF2 CCND3 FGFR1 MPI JAK1 NSL1 CUL2 IL12RB2 PTPN4 NCAPD3 STAT2 PDLIM4 DNAL1 WNT3 LEPR HBG2 GALC PIGQ MYBPH IMMT HPSE RMC1 PILRB NME1 SLC7A8 ARL14EP HSD17B12 CYTH1 CEP192 PHC1 SMAD4 MFHAS1 WDR6 TOP3A IDUA NCAM1 RNF40 PSEN1 INSR PSMD13 MFGE8 ATP8B3 MAPKAPK5 BANF1 FAS RGS14 COCH RYR3 SUCLG2 CATSPERG GMPR RGS19 NCF4 CTU2 SHMT1 CPA5 PGAP6 SRSF3 PARD3 CUL3 NFE2L2 GRB2 ZMAT2 MAP2K2 USP6 NFATC1 CD244 APBB1 YWHAG ADCY3 SNUPN VTI1B KAZN NOC3L PSORS1C1 MYO15A ACTN3 PRPF8 RSF1 LIPC GTF2I LAMC1 STRADA LPAR5 SPTBN5 IRS1 GPSM1 BMPR1A MAPK3 LILRB1 TIMMDC1 ANK3 HSD17B4 SKAP2 CD2AP PRKCSH AK3 FCGRT WTAP PAK2 DDX39B SUCLA2 EXOC2 PPID MSLN HLA-DOB HLA-DPB1 ETV7 PMS2 MUC3A IRF4 CDC16 CHMP1A SEMA4D TGFB1 ATR BTRC KLC1 ATF7IP AK9 CNTN2 EP300 EFNA5 WASL PFKM IFNAR2 WIPI2 VCP SLC1A7 RET CAT RTN4 YEATS4 BTN3A2 ARVCF NUP133 ITGAL TRIM33 KIR2DL4 TIMP2 DOCK8 RNF123 NCAPD2 CARF TNIP1 GSPT1 PARVB RAPSN AP2A1 IQCB1 GATAD2A CALR ZNF142 CDA HLA-DPA1 VGLL4 ACTR8 SLAMF1 MDM4 MYO19 SKAP1 E2F4 GATM MET CBX8 PDCD1LG2 KCNMA1 ADAMTS13 NDUFA2 ADAM10 MAK16 IKBKE CTU1 ACKR3 TGM2 NAPG SDC2 NEK5 CASP9 PI4KA SMAD5 GOT2 PLXNB2 ATP5PD AS3MT DAB1 EPO SUPT3H ATG14 RBCK1 PPP2R1B RGS12 MC1R DDX6 PLCE1 HLA-C IP6K3 HLA-DQB1 RAD9A RAD52 ATOX1 NCAPH2 FANCA RPL8 NRG1 RAB11FIP5 MKS1 CTSS PPP5C MFAP2 PSMB5 LPL KCNQ1 PDLIM1 PIK3CB TUBB3 PVR CCL15 PLD1 YWHAE TBKBP1 FAR2 APH1B SLC39A13 RAB2A BCAR1 CCR3 SLITRK3 TEAD4 HSPA4 TFEB IL2RA VPS37B CSNK2B GNA12 TYMP MDH2 XPC ARSB CAST RGS11 ACACA KIF24 IL16 CRBN

Column: 41598_2023_36900_MOESM4_ESM.xlsx-c_severe_blood-gene
Caption: We parsed all known common SNPs (MAF ≥ 0.05; dbSNP154**3**)  Supplementary Table 3
Genes (1135): CAB39L ITIH4 RUVBL2 LOXL1 ISG15 TNFSF15 NCOR1 UVRAG BZW2 IGHMBP2 MTMR3 CHSY1 STX8 CCR1 FAS EXOC8 MTMR6 SIRPB1 RMI1 MAU2 NOP10 ATP6V1E1 MRPL42 CARD8 CAPZA2 CTNNA1 LIPC NBN MFGE8 AMT CPT1B PBX1 TAL1 HSD17B4 VPS11 CALCOCO2 NFATC1 ANO6 NPC2 NCOA3 AHI1 CD40 RTEL1 HTT BSND SEC16A GLYCTK ITPR3 AHR THOC5 MED12L TAPBP MAP2K2 SLC1A2 DEFB1 RAD52 MORF4L1 GNMT PIF1 SEMA4D RGS11 IL15RA RAB11A NPHP3 KIR2DL1 YEATS4 KIR3DL2 NDOR1 PTPN1 PCGF2 AP4S1 PPP4R1 GATB PLA2G12A FGFR1 EIF4ENIF1 LRPAP1 HNRNPM CENPU EXT1 HBG2 LCMT2 ADAM10 TRAP1 LIMD1 MICA GFPT1 RPS26 RAB11FIP3 DCPS PCNT APH1B SETD1A SCARB1 VCP KCTD17 RELT FCER1A IL4R ZYX STUB1 CDKN2B LAMP1 UBE2K CXCR1 ADAR ATP5MC1 GNA12 HOXA9 SPHK1 MPI PSMD4 POLR3B NTAN1 RANGAP1 WDR6 VPS36 DDO KANSL1 IL6R NAGLU MAP4 YWHAB HCK CCS VLDLR PNPLA2 PRDX1 JAZF1 SYMPK APEH CSE1L RIGI OAS3 HDAC5 MAN2A1 DOCK2 CUBN PLCB1 SAMD10 SCAP STXBP2 TNNI3 GAK NBEA PPP2R2D NUP88 OGDH GBA2 MTMR4 PASK PVR PLOD1 HLA-DQA1 AGER IQGAP1 ATF6 MFN2 KRT77 LTB ERI1 NELFE RRM1 CHD4 NDUFA12 NOS1AP COG5 PLXNB2 CDIP1 IFT52 TNXB RPS9 BLK ACADS ELL EEFSEC NR1H3 STX7 OSER1 GCNT2 ELANE GFER PHC1 GID8 EIF2B2 EME2 ABHD16A HIBCH ANKRD34A H6PD PTK2B GNGT2 SLAIN1 IKZF1 BTN3A2 PRPF4 SLIT1 PSEN2 CACFD1 WNT3 ETF1 KCNMA1 ATF6B RETSAT TAGLN2 IBA57 PIP4K2C MSH5 BRD4 CRELD2 HUS1 ADAMTSL4 TMEM97 PEMT PTCH1 KCNMB4 AP2S1 CD1B ATRIP RPIA ASNS MTAP MYLIP LAMTOR4 NLRP3 GYG1 RUNX1 STX1A SNTB2 SCD5 HNRNPA1 CLDN23 CCL20 IGFBP3 TUBB2B RAVER1 THBS3 NAGK CENPP RAB3IP APOM GGT7 TRIM37 UQCR10 RIC8A RENBP PSMA4 DTNB SNUPN PPT1 SLC1A7 DDR1 PPP5C CAPZA1 CCR3 VPS26C PLTP TAF9B CBX7 PCYT1B GFM1 DYNLT5 ST3GAL3 ULK4 HMGN1 ACP5 IDUA ARHGEF11 CXCL5 TBC1D7 ARSB MON1B PSAP CTDP1 TREM1 LMNA RTN4 EIF3K GRPEL1 MDM2 C4A SUGT1 KAT5 CD81 LAP3 PMM1 MRPL20 TOMM7 GCLC ITLN1 HLA-DRB1 PMS2 FLCN AGFG1 KLRC2 AKAP13 PABPC1L STAMBP SURF1 GALC MSI2 KSR1 B3GALNT2 CSNK1D NHERF1 CUL4A PI4KA ALKBH5 FAM167A CDCA7L PIK3R3 LILRB1 AP4B1 SLC75A1 KCNK5 P2RX4 FAAH CD180 TSPAN14 GCNT1 GAA PNKP CHKB GLS ATP8B3 PICK1 RPA2 MTIF3 HLA-DOA C1R STK24 HSP90B1 PEX12 PRKAR1A NUP43 AP1G2 SMG9 SELL CD177 MED16 SPHK2 PEX6 DPP7 TAP2 PDHB TBCD AMFR CA13 NPDC1 SPIRE2 DVL3 STIM1 CTSB ATP5F1A EGLN2 FCER1G PCYT1A CACNA1A MUS81 NFXL1 SUOX ERCC8 OPRD1 ATG4B RPL12 COLGALT1 KIR2DL3 ARFGAP3 BSCL2 VDAC2 ABO NME6 SLC25A37 TMEM120B RAB2A CEP97 JUP LNPEP CPTP PLEC FANCD2 TNNT1 SLC25A5 BAK1 LSM14A IGLL1 LGALS9 PLD2 PLEKHG5 NUP153 PSMB5 HAL TYMP COX4I1 DCAF4 PDCD11 FAN1 KCNN4 D2HGDH CXCR2 IL18RAP SKAP1 TLR4 CLTB RPS6KB1 GPX7 CD1E LPAR2 CCR9 ARRB2 MYBL2 STAC3 RPL8 KAZN EXOC4 TRAF1 SIK2 RALGDS ARSA AKT1 EPHB4 CFAP251 ADRB2 NLGN2 TNFRSF1A PPIF PAM16 PRKCB POLR2C BTN3A1 HEG1 TYK2 ATXN2L CSNK2B GOSR2 MAML3 PIGL SLC39A13 PPP2R5A UBE2F MTG1 CACYBP INPP4B GBA1 CLHC1 TYMS BRD3 RAB8A MYH9 NUP42 ACTR5 ABTB2 CHP1 ALOX15 PHLDB3 RPS5 EIF5 PILRB B3GAT3 ATF4 NUCLEOLIN PLEKHA6 BLVRA PI3 IL2RG TAF3 CASP8 CBX6 IL12RB1 TADA2A SPECC1 NUP160 HLA-DQB2 SNTA1 ZC3H18 SRPK1 PMM2 MAP3K5 GCDH BRK1 DPP8 TCF19 DDX17 RAPGEF3 PIGH ZNHIT3 RHOT1 S100A8 IMMT SUFU KYNU LIN37 BMAL1 IL1RAP HAVCR2 VARS2 NOTCH4 RIN3 ALG12 CCT3 CTSH RMC1 C4B AUTS2 VAMP3 ATP8B2 AKAP10 CD244 PML PARD6A IL18R1 MRI1 DARS1 CSK S100A13 LIN52 CARD9 USP1 MED27 RPL28 PCSK7 CHST7 POLR2E SPTA1 KDELR2 FUT8 HSPA4 MCCC1 ACTN4 STXBP3 MTHFR GGT1 MDC1 MED22 TOP3A FASN NDUFA2 TNRC6B DRC4 AMACR EGF PKIA PLEKHM1 EPHB2 GNPDA1 CREM CST3 GGCX HSPB1 PPFIBP1 PISD VPS26B ST3GAL4 POLR1A ANK1 DPM2 MAP2K4 MAN2A2 RFC1 CCHCR1 GOT2 SYNRG THBS1 SMOX POU5F1 HBZ HSD17B8 CCR2 HLA-G TLK1 WIPI1 SNRPC THSD1 MLH3 CCT6A GMPPB TLR3 PALS1 GANC GNAI2 XCR1 ZNF384 AGPAT1 RRAGD PRKAB1 CHMP3 ADGRE1 RDX STK4 NEDD9 MSL1 ELMO3 ICAM1 TNPO1 SMCR8 CHMP1A DOT1L ASAH1 CCNT2 ALDH1A2 STXBP5 NUMB GYPB CTPS1 FCER2 PRRC2A SMG5 MAPKAPK3 ZFPM1 F5 TKT CTU2 XRCC6 NCR1 STRADA C1QA ABCD3 PFKP HLA-F COPS3 EZH1 SAE1 PEF1 LSM4 CERS4 CHI3L1 SMPD2 MARK3 IGF2 ISCA1 NME1 CIAO3 CLN3 SIRT3 CACNA1E CCL4 IL6ST LMAN2 SIRPG SDCCAG8 ACOT4 FLNA CFL1 TBKBP1 NCR3 PPP2R5D HLA-DOB MRTO4 MEIKIN CUL2 APBB1IP LRGUK KLRK1 STRADB CCDC6 PIK3CA CSTB ITPA USP8 LAMC1 MAPK9 RAD51C FCN1 PRKAR2B XCL2 SH2B1 ADH5 CIAO1 PTPN12 RALB SRD5A3 SMAD5 SKIC2 MAP3K3 HLA-DRB5 ASPH INO80E GINS3 AGPAT2 ANXA11 AIP SERPING1 PHETA2 PIP5KL1 MTRF1L ATXN1 AHNAK SP1 PGPEP1 MON1A CDC16 HLA-B NFKB1 CLN6 SDHC MCM3AP TECPR1 SLC31A2 TLR8 TGS1 BRCA1 SNRPF ICAM5 VEGFA HLA-DPA1 FCGRT SNX1 HLA-C SNRPA GDE1 HLA-A SLC20A2 TUBB2A CHRNB1 FIS1 LYPLA2 DUSP16 CDC25B MAPK3 LILRA4 KLRD1 NDUFA11 CDK7 CISD1 DGCR8 PRTN3 UVSSA ETFA ADSS2 BPI GRN NDUFAF1 GPAM RRP1B CPSF4 ALDH2 NEU1 RAC2 ETV7 MMAB SURF6 CDC34 UBA2 ATOX1 CD209 NDST1 RALBP1 ALAD HSD17B12 EIF2B1 COCH EMB RPS16 TAS1R3 SERPINE2 GSK3B LCA5L HLA-DQA2 COX6B1 MRPL21 SDCBP LRRK2 WIPI2 SGK1 ADA RNF111 KAT2B DLL1 PRKCA IL24 UBE2I CASP3 ITGAX FBRSL1 CDC7 PSMD13 RAB11FIP5 CMKLR1 ARPC1B SMG7 KIR2DL4 SDHA ACOX3 SLC12A7 GARNL3 PDCD1 MDH2 MORN3 PLCB2 IL12RB2 LILRB2 RGS3 CDK13 CAST POLR2L NUP107 PDZK1IP1 DDX39B GPX4 EXOC3 TXN CSTF1 SF3A3 SLPI ETHE1 MICB XPO6 DLD CHST13 HM13 KIR3DL1 CHAF1A CUL1 SERINC2 ARL8B TMEM81 ASAP1 PARP1 MCL1 AIM2 SLC31A1 MMP1 CCL5 CHMP4B IFNGR2 ITSN1 IQCB1 PSMB1 NFE2 TUFM SHMT1 TNFRSF10B PCCB ACKR1 GAB2 TCF25 SLC7A5 SUPT5H NUP210 TTC19 B4GALT7 ARL17B JMJD6 SLC61A1 CNDP2 SREBF1 MAPK12 KREMEN1 ACVR2A FUT7 CDC26 NUP50 TRMT61A BYSL CD9 HMBS PIGC ERCC1 POLR2A KRT1 ARG1 TAP1 NAE1 IRF4 CRAT ACTR1A MMUT PAFAH1B2 WDR36 CBL HLA-DQB1 DDX49 VHL RPS18 HSD17B13 GET1 CTSS SLC44A2 ARPC2 HBS1L ALDH5A1 PAX8 SNAP29 C2 RAB29 ISCA2 OAS1 PRDX5 ERCC3 TOMM6 CD48 LOXL3 XCL1 TNFSF12 PBX2 LAMTOR3 SIRT1 MAPKAPK5 MCM4 VTA1 HKDC1 RABEP1 MTRR RAB3IL1 NR3C1 VPS28 WIPF2 XRCC1 NTN1 SUMO3 PSMB9 TOM1 C5 PIGQ SNCA CAMLG TPM1 RBBP8 PSMC3 RAPGEF1 HLA-DMB PLAC9 BSG PECAM1 NUP133 SELP C1QBP MED12 MAP1LC3A FANCG NME2 FANCA COPA ADAM15 NHEJ1 LY75 ARNT SNRPB2 IL17RA TRAPPC4 PRPF19 SMARCA4 CCM2 B3GALT6 GGA1 H3C6 NOD2 UBE2L3 CBX1 ADAMTS13 SQSTM1 SETD2 ADAMTS3 S100B UNC119B COL18A1 S100A12 LSM2 NDUFA13 LTBR PPCDC WDR37 KIAA0319 NFRKB ATP2C2 PAQR8 GIT1 IKBKG SPG7 SERPINF2 DPAGT1 RNF40 IST1 PKP4 SNX5 RGS12 ASL AMDHD2 POLR1H CKB HP NCOA4 ITGA4 ECH1 SERPINC1 SUPT3H ADORA1 VPS25 HORMAD1 FLT4 EPS15L1 PCSK9 RSPH9 MUC1 EIF4G3 IL20RB TK2 PDCD1LG2 CC2D2A MAFF MYBPH CDC42 BCKDHA ADK CFD UBA7 KLHL20 LRRFIP2 CAT CHD3 PSMC6 BAG6 DISC1 RDH11 SUMF2 ING5 DCAKD MCM6 AS3MT WDR18 EIF3G CENPN DNAJC10 KLC3 MAPRE1 RTF1 SSH1 BBS1 DENND1A RGS6 SMARCD2 GANAB ATG16L1 GLG1 GDI2 ST3GAL5 EIF3F INPP5B PGAP6 ATP8B4 MCAT S100A9 WDR33 BICD2 LGALS8 PLCB3 CD3E CD86 PAG1 NFATC3 PAOX RSU1 CHTF18 CD14 F8 EPN2 SLC40A1 RPL13 TACC3 IL16 EFEMP2 LTA SEC63 OFD1 PARK7 VPS16 B3GNT2 CDKN2D RAPGEF2 LPL KLC1 UTP18 CARD11 RCOR1 SKP2 YY1 DUT NSF LEPR KMT2B CHPT1 DYNLL2 BIN1 EDC4 GRAMD1B CD2AP PRDX2 PPP2R1B TSPO ITPR1 LST1 NME7 AP2M1 AKAP9 L3MBTL2 HOXA5 GATAD2A EXOC2 STAG3 MDM4 FLOT1 NDUFA6 BECN1 BEND7 CD151 ATP6V1G2 NDUFS2 PRPF6 TIMM10 GPANK1 PLXNA1 ATM ERAL1 THBS2 AMPD3 GNG10 GCC2 RPTOR NLRP1 KDELR3 ESRRA PRMT5 LYRM4 HLA-E BCAR1 AP1M2 A4GALT AFMID KLRC1 E2F3 ZMAT2 UBAP1 FCGR2B ACACA STX4

Column: 41598_2023_36900_MOESM4_ESM.xlsx-d_hosp_blood-gene
Caption: We parsed all known common SNPs (MAF ≥ 0.05; dbSNP154**3**)  Supplementary Table 3
Genes (1191): MERTK GCNT1 CASP8 NOTCH4 NDUFB8 AMPD3 ZMAT2 SEC16A THOC5 LST1 CD1E OSER1 ARPC2 GNA12 MORN3 PPP2R5A RPTOR IL6R TMEM81 TNRC6A STX8 STAMBP STUB1 NCOA4 SLC25A37 MAPKAPK5 SSH2 CUL1 ESR2 RPL13 SDHA CCS NME1 ALAD NCSTN PTCH1 ALDH5A1 TNFSF12 CDC7 ING5 NUMB LYRM4 GALC RAD51B SLAIN1 CACNA1E FANCD2 PLXNB2 IP6K2 FAS BCL10 LDHA NUP50 TAL1 DYNLL2 GCNT2 CTPS1 WIPF2 ERCC1 PES1 MMUT SIRT1 S100B MAP3K5 KANSL1 KLC3 KLHL20 RAB3IL1 STRIP1 IL16 CYP2A6 SLC31A2 MORF4L1 CHI3L1 CLHC1 ANO6 NOC3L CORIN ETFA ARPC1B DOLPP1 PAG1 KIR2DL1 IRF4 AP4E1 RPS16 PGPEP1 EDC4 MAPK14 ITGAX WDR6 PRKCB A4GALT EPHB2 SMG5 HBG2 TEAD3 HSPA4 TRIM10 RGS9 KAT5 TMEM97 ATP8B4 UPP1 RAD9B DPM2 CFD C4A SRPK1 UBE2Z HLA-DOB TXN BUD13 HLA-C ATG4B GCC2 ARSB GYG1 LNPEP ACD TLE1 PAX8 TAP2 LPCAT3 CDC26 BAX AGPAT2 GBA1 NUP43 NLRP3 PDLIM4 NDST1 ZFPM1 HP GRAMD1B TOP3A SF3A2 ACADS FCER1G PCNT ARL8B CIAO1 HEG1 KREMEN1 GNMT NPPA IFT38 AUTS2 KIR3DL2 CUL4A SETDB1 OPRD1 UPF3A B3GNT2 FADS2 ADK TNRC6B CBX7 RGS3 FANCG CHMP4B RPIA ARID1A MS4A6A SMG9 CNDP2 LAMTOR3 UBA7 CAPZA1 IGFBP3 MYBPH CHD3 TOMM7 RMC1 RAC2 CLN6 C5 CD9 NFKB1 SYMPK COLGALT2 KRT77 PRSS57 HLA-B ACSL5 ZYX CD209 PAFAH1B2 ETF1 CD81 NOD2 HLA-DMB ATF6B D2HGDH CENPU UNC119B CHP1 MRPS7 GLYCTK KDELR3 PREP TNFRSF10B DPP8 CAST NDUFA2 C2 UVSSA GOT2 MUS81 COX6B1 B4GALT7 DLD APBB1IP LIG1 ISYNA1 TRIM39 WIPI1 S100A13 PNKP TOM1 SENP7 UBE2L3 MPHOSPH6 RPA2 NFXL1 MTHFR MCCC1 SURF6 NUP160 ST3GAL3 AP4S1 ACOT4 PLEC BIN1 C4BPA RPS26 RGS11 CA13 NCOA3 HLA-DMA RAB2A MAP4 SCAP MAPKAPK3 RAB11FIP3 PCSK9 PTK2B TLK1 GNG10 NCOR1 DOT1L BACE1 STK24 EPHX1 NDUFS2 PPT1 YEATS4 NR1D1 SETD2 TUBB2A CTSB SCARB1 H2AC8 ATOX1 ATG16L1 STRADB HSD17B12 RPL12 GPANK1 CUL2 RSU1 EIF3G FLII DDX17 KCNMB4 PRORP CHMP3 RCOR1 EZH1 MLH3 MSI2 H2BC5 AMT NDUFA11 MAP1LC3A NR3C1 ABO CD3E PHETA2 DTNB LRPAP1 SRD5A3 BBS1 PPP4R1 IQGAP1 SMARCE1 SNTA1 ISCA2 DDX39B SIRPG HIVEP3 VCP RPL28 IQCB1 IL2RG CEP192 HBZ ZNF446 DISC1 ULK4 CERS4 RYBP HNRNPA1 PRPF4 VKORC1 PIP4K2C SMG7 OFD1 CHPT1 PRPF6 ISG15 RPL8 NUP153 SDCBP VARS2 APEH RIPK3 NOP10 RFC1 BSG THSD1 CDC34 PFKP CACFD1 EIF5 KLRK1 DCAF4 PIK3CA MAU2 CCNT1 TSPO PI3 DDX6 SLC2A9 MAPRE1 CD2AP ATP6V1D MCM4 MAN2A2 PDCD1LG2 EIF2B2 ATF6 POU5F1 IL20RB BYSL CARD9 TAP1 CD48 ABTB2 B3GALT6 IL15RA NELFE ACTN4 HCK KLRC1 PIGL NSF CREM PRKAB1 CYREN PLCB2 MAP3K3 ERCC8 NUCKS1 CCT3 ALKBH5 SUOX LRRFIP2 EIF2B1 PRKCQ PKP4 ELL TCF19 NPAS2 LAMA5 CYFIP1 ADRB2 VPS26B TACC3 DNAAF11 HIBCH LAMTOR4 LYPLA2 ACOX3 GANC SH2D3C OAS1 SLC75A1 BCKDHA NCF2 ZC3H18 STXBP5 CHMP1A TNFSF15 TYK2 PDHB TBC1D7 UBA2 FLOT1 PIF1 SPECC1 CD86 RRP1B MICA CFAP251 CD1B WDR18 CC2D2A VHL RDX ESRRA ATP5MC1 XCL1 PTPN12 SKIC2 HSD17B8 ANXA2 CSTB ITSN1 CAMLG SEC63 CHAF1A TBCD NAGK LIPC AIM2 MSH5 RGL1 UQCR10 RBBP8 IL18RAP NFATC1 CENPN UBAP1 PARD6A PHC1 MUC1 GRN R3HCC1L NAGLU LANCL1 ASPH KYNU RIGI WDR24 CDKN2B PARK7 HOXA9 SUN2 GPAM LGALS8 MCL1 MMAB VLDLR GCLC PCYT1B CST7 H6PD CCL4 PCCB NCKAP1 RAB29 PPP2R2D MDM2 IVD COMT BLOC1S5 CACNA1A GINS3 AXIN2 PRDX1 GRB2 NME7 TNXB ERI1 THBS3 SPIRE2 RDH11 BPI SERPINF2 GLG1 AP4B1 RTF1 PKIA EIF4G3 PTPRN ARRB2 CXCL5 NPHP3 FGFR4 C1QBP ADA CCT8 HOXA5 MED22 RAD52 STAC3 ST3GAL4 NUP85 TGS1 SLC1A2 MTRR PHYH IDUA UBE2F NCR3 ARG1 FLT4 HLA-A LRRK2 LAMP1 SERINC2 SNAP29 PDCD1 KIF3A MAX ANAPC4 PHLDB3 PRKAR2B BTN3A1 GNAI2 GYPB POLR1H TAF6 DOCK2 SYNRG YWHAH RSPH9 JMJD6 COLGALT1 MAPK9 LILRB2 ST3GAL5 PLOD1 PEX12 STK4 CSK SPATA32 PTPN1 TAPBP STX1A AHI1 PRDX5 ATP8B3 GET1 HRAS GTPBP8 ENTPD5 SQSTM1 NLRP1 IPMK LSM4 AGER BRD3 HMGN1 KIR2DL3 PIGC MTAP NFE2 STX7 LSS MRI1 AKAP10 RAVER1 POLR1A CD40 CAMK1D SUMF2 ALG12 F5 SERPING1 CDIP1 AMACR C4B IKBKG USP1 VAMP3 MVK RIC8A GBA2 WNT3 CTSH SNRPB2 ATRIP CCR2 NUP88 IL12RB2 DDX5 ANKLE2 CTSS ITPR3 JUP GCDH NUP42 PHF11 YWHAB ALDH1A2 CASC3 GTF2I PLEKHG5 MRTO4 USP8 RPS6 HM13 PPIF MFGE8 MCM6 ANAPC10 HKDC1 EFTUD2 SIRT2 DUSP16 LCAT AGPAT1 CSNK2B FCER2 SMOX PIGH COX4I1 SUFU EXOC4 TNNI3 LSM2 ATXN2L EXOC3 CCR9 KLHL7 SENP6 RTEL1 IL17RA SKAP1 GMPPB FCN1 IFNGR2 TRAP1 IMMT JAK2 CACYBP ATP6V1G2 B3GALNT2 POR SMPD2 ABHD16A RALBP1 SLC7A9 IKZF1 CAPZA2 PSMC6 TNNT1 RHOG PLD2 TBKBP1 TAF9B PLA2G6 MSL1 GPX4 HNRNPM AMDHD2 COPA RSF1 CCM2 CRAT SLC16A3 TREM1 HAL VEGFA TPM1 ADAMTS13 CLN3 MAVS CPSF1 APOM ASAH1 ACACA XRCC3 GLI1 DVL3 ICAM5 PSEN2 ATF4 RTN4 SLC9A3 SH2B1 TCF25 RAPGEF3 LPP PCGF2 AHR LTB COPS3 LTBR GFRA2 HSD17B4 DPP7 CCL5 PPCDC NFRKB HLA-G KLRC2 PRPF19 POLR2A GFM1 NEU1 NEDD9 CHSY1 GID8 FBRSL1 SMARCD2 SMCR8 SNCA MEIKIN SERPINC1 CDKN2D SPHK2 CPSF4 SNX9 HSD3B7 BAG6 SHMT1 SLC7A5 KIR3DL1 SUGT1 DSE ADGRE1 STAG3 MAPK1 POLR2E EPHB4 FCGR2B DTNBP1 ACKR1 CDC40 BMPR1A ELMO3 EIF3F FBLN1 DYNLT5 AP1G2 ACAT1 ANXA1 RNF40 MAP2K4 PRRC2A FANCA SP1 PIP5KL1 PIK3R3 MYLIP PAQR8 ACTR1A H2AZ2 AKAP13 INO80B PABPC1L SLC61A1 PSMA4 ZNF384 NTAN1 SCD5 CSE1L FAF2 CD247 ASAP1 LTA PLEKHM1 MON1A DGCR8 SNUPN EEF1G FTSJ3 ARNT STXBP2 FCER1A NT5E NAE1 UBE2E2 GDI2 XYLT1 RGS12 STIM1 PLXNA1 DDO HLA-DQA1 LILRB1 TADA2A RPS6KB1 GPS2 ATM GAK NUP210 LIN37 ATP5F1A OASL CDA STXBP3 YY1 NHEJ1 SLIT1 B3GAT3 IFT52 DNAJC10 ATP6V1E1 NSL1 DLL1 PBX2 PEMT H3C6 C8G STX4 MDC1 TNS1 TLR4 NOD1 PMM1 MED12 PARP1 HLA-DPA1 XCR1 LIN52 NBEA HLA-DOA NBN BEND7 CSNK1D NUDT2 BTN3A2 CDC16 MAPK3 EIF4ENIF1 UMPS EIF3K PNP SLC31A1 PDZK1IP1 SNRPF BRD4 COG5 PBX1 SELP ALDH2 PASK UGT8 FIS1 RAB3IP PSMB1 BICD2 ITGA4 MIF4GD ADORA1 AS3MT TNNT3 TIMM10 NR1H3 EEFSEC HAUS8 LOXL1 SREBF1 RRM1 ELOVL5 SLC20A2 SPTA1 MX2 SERPINE2 GIT1 ITPKA ADSS2 CEP57 SLC39A13 PAPSS2 NOS1AP PIGQ XPO6 PSAP SPHK1 PPP5C KAT2B PCSK7 KDELR2 MUC20 PRKCA NCR1 SNX1 DCAKD EPHA1 PICALM SEC61A2 DENND1A HTT PSMD13 NDUFS5 LAMC1 MDH2 CAT CRELD2 ITIH4 BABAM1 LIMD1 CCHCR1 NME6 XRCC1 VPS26C KIR2DL4 PPFIA1 IL12RB1 PRDX2 KCNK5 CARD11 VPS16 EPS15L1 RUNX1 NLN CIAO3 AP1M2 NDUFA13 XCL2 CBX6 IL24 SHLD2 BMPR2 ALOX15 ATXN3 MYBL2 PICK1 GFPT1 ARVCF FASN MYO19 HORMAD1 FCGRT PRKAR1A SUPT4H1 GLS PECAM1 NLGN2 ADH5 LPAR2 TECPR1 SLC41A1 BATF3 SMAD5 IL6ST FDFT1 SGK1 SURF1 BAK1 NUP107 GLRX3 BSCL2 NFATC3 WDR33 RALB ITLN1 RABEP1 DEFB1 BRK1 TKT INTS1 GARNL3 PRTN3 NFIC EGLN2 SNTB2 CYP27A1 MED16 AIP GGCX PPP1R14A MYCBPAP SETD1A AMFR CCR3 HMBS VPS11 PMM2 RAD51C HLA-DRB5 SNRPC RNF146 C1R PML KIAA0319 ATP2C2 MPI HBS1L MMP1 SAE1 TRAF1 ZKSCAN4 DARS1 CMKLR1 GPX7 SNX5 PDGFB RPS18 ACVR2A LMNA AKAP9 NUP133 ITPA FUT7 CST3 ATF1 PPP6R3 ARFGAP3 RPS9 PSMB5 THBS2 LEPR GGT7 GSK3B PLEKHA6 CCR1 SIK2 CDIPT NUCLEOLIN NPC2 S100A12 NAA38 CBL CALCOCO2 CCL20 PLCH2 CPT1B PITPNM3 JAM2 CAB39L SNAPIN GAA OGT SUPT3H GUCY2D SIRPB1 TAS1R3 PSMB9 POLR2L GANAB ACSL6 SYNGR2 SIRT3 CUBN TUBB2B ICAM1 VPS36 REPS1 INPP5B EXOC2 FLCN ASL GNGT2 SUPT5H XRCC6 ISCA1 NUMA1 CXCR2 GGT1 CHKB HSP90B1 UTP18 ARL17B SELL CDCA7L MFN2 NHERF1 ADAM10 CALCRL KLC1 SKP2 LY75 CPTP GTF2H1 GNPDA1 SEMA4D NME2 ATP6V1E2 S100A1 APH1B RETSAT PSMC3 STRADA CD151 POU2AF1 SF3A3 MFF TOMM6 CASP3 PEX14 JAZF1 HMGXB4 KCTD17 USF1 SDCCAG8 PPP6R2 CXCR1 CD244 INO80E C1QA ATXN1 GATAD2A STYXL1 SMARCA4 CCDC6 OAS3 RAF1 HDAC5 EMB VPS25 CSTF1 FADS1 GGA1 KRT1 HLA-F COL18A1 EGF TLR3 AKT1 ARHGEF11 TK2 DPAGT1 MED27 CDH23 SPG7 HSPB1 MICB ENTPD1 WDR36 MDM4 SYNGR3 FUT8 HAVCR2 IL4R HLA-DQB2 RPP14 IST1 CTDP1 LGALS9 CHTF18 KAZN BCAR1 PAM16 PALS1 PNPLA2 IGLL1 ADAR RAPGEF2 DUT GRPEL1 DDB2 TRAF3 HSD17B13 RUVBL2 PM20D1 ASNS IL18R1 SNRPA RAPGEF1 CHST13 TMEM120B HLA-DQB1 PAOX POLR2C HLA-DQA2 LMAN2 POLR3B ITGB5 HLA-DRB1 NAP1L4 KCNN4 L3MBTL2 CHRNB1 TYMP LPL LILRA4 EXOSC9 RIN3 EPN2 TUFM LATS1 ETHE1 ECH1 ARSA AP2S1

Column: 41598_2023_36900_MOESM4_ESM.xlsx-e_severe_brain-gene
Caption: We parsed all known common SNPs (MAF ≥ 0.05; dbSNP154**3**)  Supplementary Table 3
Genes (92): CDH3 SMARCB1 PKD2 TTN NAT10 INO80E REV3L RAB7B SNX1 MAP2K6 VCL HLA-DMA TG ORC2 RAB7A ITIH4 POU2F3 TUBB3 KLC1 SCD5 IL10RB PCCB HLA-DQA1 PAK4 YWHAZ LRRC2 GNAQ POLE SCP2 ACSS2 PIK3R3 VPS29 CCHCR1 ARHGAP27 ITCH SFTPD PARD3 PILRB NCK1 COP1 KANSL1 RABEP1 EXOC4 ERBB2 HLA-DRB1 TAP2 TNFRSF1A AGER HLA-DRB5 CASP8 CANX FEN1 BRD2 WNT3 MED12L BCL2L11 RAC1 CDKN2A RBM19 LMNA GOSR1 HLA-DQB2 DNM1 SNAPC4 RBFOX1 HLA-DPB1 HLA-B ALDH2 DLG4 TYK2 ARHGEF7 PPP1CB PPL CRHR1 ITGB3 PLTP CAT MMAB ANK3 RMC1 CRK CHMP4B SF3B1 ACACA PRKAG2 JAZF1 SNRPC HLA-DOB HLA-DPA1 NOTCH4 BPTF ABO

Column: 41598_2023_36900_MOESM4_ESM.xlsx-f_hosp_brain-gene
Caption: We parsed all known common SNPs (MAF ≥ 0.05; dbSNP154**3**)  Supplementary Table 3
Genes (177): PAWR CFAP251 HLA-B PIK3R3 PAK4 SCARB1 ITCH RAPGEF4 CANX MED12L EP300 VCL RMI1 NT5C2 SLC25A37 FANCA TTN RB1 TRAF1 KIF17 COP1 ALDH2 CDKN2A IGF1R PDLIM4 RAPGEF6 SLC31A1 VPS29 ARHGAP27 IL1RN ERBB2 GOSR2 DNM1 ST6GAL1 CYREN WDFY2 MYO19 ATIC STRADA DLG4 GNAQ ITGB3 BICD2 CD36 AMT LMNA TYK2 KANSL1 BAZ1B DAB1 SLC15A2 EEF1AKMT2 PDE4D NUP88 SMARCD1 HLA-DRB1 ZMAT2 PCNT ARHGEF7 ANK3 MPDZ BMPR1A SPAG17 RABEP1 BPTF IQGAP1 KHK MMAB CXCL2 INO80E FEN1 AHI1 ITIH4 PILRB CDK5RAP2 CASP8 RPH3A CD82 ANAPC4 CLOCK WDR12 YEATS4 ACACA DYNC1I1 PKD2 ATF6 NRG1 POLE JAZF1 AAK1 CDC25A PPP1CB PVR FAS SMARCB1 CAV1 MYO6 SF3B1 UBE2D3 MPI TUBB3 PPL TICAM1 RGS19 CKAP5 BRD2 MAP2K6 HLA-DRB5 PIK3R5 CNTN5 PRKAG2 YWHAZ SCP2 AMPD3 FCER1G IFI16 NFASC TRMT11 CRK HSD17B12 NCK1 CREBBP PAG1 CRHR1 ACTN4 KLC1 VTI1A GLB1 NCOR1 UVSSA NDUFS2 SLC2A9 ACSS2 RBFOX1 HLA-DQB2 WDR36 NAT10 PLTP SCAP HLA-DPA1 AGER AKAP9 SPAG16 RAPGEF1 CXCL1 SP1 SCD5 MAP2K1 SNX1 TAP2 HTRA1 COG5 CDH13 AMPH DPP4 HMGXB4 RAC1 RAB7B PCCB RAB7A THOC7 SNRPC ERBB4 CD226 PARD3 RMC1 RPL28 CCM2 CTSS NOTCH4 TG WNT3 GOSR1 TNFRSF1A CTU1 PLCE1 RAB27B
